Gene lists read by software from the paper's tables and supplementary files (Rummagene). Names were converted to human gene symbols, whatever the organism studied; row order is not kept.

Genes (84): ETV4, AREL1, COMTD1, NOL7, NPNT, NAPSA, NUDT7, DHRS12, UBXN6, NDUFB10, ALKBH3, STARD10, RPL31, PARP1, C5orf24, PHLDA3, WDSUB1, C2CD2L, NUP210, PPP1R7, PTK2B, MVP, ZNF276, DDB1, SSNA1, ZNF395, NCBP2, NUDT6, ZNF226, MYO7B, KLHDC4, PPP1R3B, TSPAN17, PGS1, LRRFIP1, ATG16L2, DOK3, EXO1, OXA1L, MTERF3, PARP4, CMA1, L3MBTL3, NCAPG, DTX4, AKR7A3, ARAP1, TIMELESS, U2AF1L4, FBRS, KDM2B, POLM, DHRS7, EMB, LYPLAL1, CFAP20DC, FOCAD, XPOT, CCDC124, TSNARE1, ATAD3B, PREB, GORASP1, SH3YL1, FAM133B, CFAP97, URB1, SQOR, CSNK1G3, ZNF785, MED22, EIF3G, MFAP3, RBMS2, EIF3K, LGALS9, PDK1, RRP15, UBL5, RPL36, TRMT6, LHFPL2, HJURP, NUDT1
Column: KRNB_A_2139111_SM9431.xlsx-工作表1-Unnamed_5
Caption: Supplemental Material  Click here for additional data file

Genes (143): PTGES3L-AARSD1, CEP70, CNTRL, SPATA20, TIMM23, BAZ1A, GPANK1, APIP, CSTF1, EDRF1, WDR41, MRPL14, WWP2, WDR7, GSDMB, NUP210, NOP53, LY75-CD302, VOPP1, HSH2D, MPRIP, SDSL, EEF2KMT, STYXL1, MYL5, ERRFI1, RASGRP3, NIFK, HECTD3, CEBPG, ARHGAP45, POLE4, ABHD18, DEMA1, ORC3, TRPT1, PIGX, URB2, TMEM214, HLA-DQA1, SLC15A3, UBE2D3, DEDD, ANXA7, VAMP8, AGAP4, WDR59, PIK3C3, GPR180, MAPK6, GRAMD1A, FEZ2, SH2D6, FAM229B, OARD1, POLD2, SHISA5, SLFN13, ARPC4-TTLL3, DPP7, MGAT4B, CYB5D2, CAPN15, ADGRG5, BRI3BP, CDKL3, NAT10, MFSD11, SUSD3, NCBP2, USP31, PPIL2, MTFP1, HOOK2, RCC1, TARBP1, NFKBIB, MSANTD4, CCDC69, CPNE7, ANKRD27, CCDC88B, ITGB3BP, MCM3, SGMS1, PPAN-P2RY11, COX4I1, RSL1D1, TPX2, AVPI1, MRPS12, CORO1C, ZNF568, GPR108, DPH2, TMEM59, GCAT, RBM23, NVL, FNDC3B, OSGIN1, DBF4B, TSPO, HLA-DMB, ZBTB25, MAP1LC3B, FBXO16, DENND1C, RPP30, RUSF1, RNMT, HLA-DMA, NUBP2, ATXN2L, CEP57L1, ZDHHC1, DUS3L, EEF1D, ZNF880, UGGT1, ZSCAN32, TCEANC2, RGS13, TBC1D2B, ZFPL1, PITPNA, OAS1, CDC25B, SEC14L1, CARHSP1, PKP4, EEFSEC, DMXL1, C5orf22, SKAP1, NUDT1, SELENOS, PSMF1, NQO2, LEKR1, AHCTF1, CEP131, ATG101
Column: KRNB_A_2139111_SM9431.xlsx-工作表2-Unnamed_5
Caption: Supplemental Material  Click here for additional data file

Paper: PMC9639565
